Paper: PMC8147008
Gene lists read by software from the paper's tables and supplementary files (Rummagene). Names were converted to human gene symbols, whatever the organism studied; row order is not kept.

Column: 12885_2021_8085_MOESM1_ESM.docx-1-Genea
Caption: which (≥25% of patients) were asthenia/fatigue, nausea, anemia, and decreased appetite (Table 2). Furthermore, 7**1**  Additional file 1: Supplementary Table S1. Most Frequent (≥10% of Patients) Treatment-Related Adverse Events of Any Grade in the Safety Population. Supplementary Table S2. Summary of the Genetic Alterations in Tumor Tissue Samples and Tumor Responses in Patients With DDR Gene Mutation. Supplementary Table S3. Comparison of Genomic Characteristics From Archival and Recently Acquired Tumor Samples. Supplementary Figure S1. Time Profile for Mean (± Standard Deviation) Trough Plasma Concentration of Rucaparib
Genes (6): BRCA1, BRCA2, RAD51C, PALB2, CHEK2, ATM

Column: 12885_2021_8085_MOESM1_ESM.docx-2-Archival_specimen_2
Genes (22): NSD3, TERT, RICTOR, FGF3, AKT2, FGF10, PIK3CA, STAG2, MDM2, CREBBP, MTAP, HRAS, CDKN2B, CCND1, MERTK, FGF4, FGFR3, FGF19, ZNF703, AXL, TP53, CDKN2A

Column: 12885_2021_8085_MOESM1_ESM.docx-2-Recently_acquired_specimena_2
Genes (22): FGF3, MTAP, FGF19, MDM2, HGF, FGF4, CDKN2A, ERBB2, FGFR3, HRAS, AKT2, TP53, KDM6A, PIK3CA, CCND1, SF3B1, TERT, CDKN2B, AXL, RAD21, MERTK, CREBBP
